Paper: PMC9908047
Gene lists read by software from the paper's tables and supplementary files (Rummagene). Names were converted to human gene symbols, whatever the organism studied; row order is not kept.

Column: dyac087_supplementary_data.docx-0-2
Caption: information on serum 25(OH)D and CRP concentrations and relevant covariates (N = 294 970) (**Supplementary Figure S1**)  Click here for additional data file
Genes (70): ABCA1 ADAR ADH1B ALDH1A2 APOB APOC1 APOE ASH1L BCAS1 CADM2 CELSR2 CETP CNOT3 CPS1 CUX2 CYP24A1 CYP26A1 CYP2R1 CYP7A1 DCST2 DGAT2 DLK1 DNAH11 DOCK7 DOK7 DSG1 EBF2 EHBP1 EXOC4 FOXO6 GALNT2 GATA4 GC GCKR GRID1 HAL HLA-DQB1 HSD17B11 KIF20B KLK10 LDLR LIPG MAFB MAT1A MED23 MEF2A NPHS1 NRIP1 PADI1 PCSK9 PDE3B PDILT PEAK1 PEX10 PLA2G3 POU2F3 PPP6R2 PURG REST SAXO6 SDR42E1 SEC23A SERPINB11 SHANK2 SLCO1B1 SULT2A1 UGT2B4 USP3 VGF ZNF680

Column: dyac087_supplementary_data.docx-1-Gene
Caption: information on serum 25(OH)D and CRP concentrations and relevant covariates (N = 294 970) (**Supplementary Figure S1**)  Click here for additional data file
Genes (44): ABO APOC1 ASCL1 BCL7B BMAL1 CENPW CRP DMXL2 DUSP1 FABP1 FRK FTO GCKR HLA-DQA1 HNF1A HNF4A IKZF2 IL1R1 IL38 IL6 IL6R L3MBTL3 LEPR LIPA MADD MC4R MS4A4A NCOR1 NLRP3 NSMCE2 ONECUT2 PABPC4 PPP1R3B PSMG1 PTPN2 RGS6 RORA SALL1 TMEM18 TOMM22 TRAIP TRPS1 ZGPAT ZNF644

Column: dyac087_supplementary_data.docx-4-Gene
Caption: information on serum 25(OH)D and CRP concentrations and relevant covariates (N = 294 970) (**Supplementary Figure S1**)  Click here for additional data file
Genes (9): ALDH1A2 CADM2 CELSR2 CPS1 CYP2R1 DCST2 DGAT2 PDILT VGF
